Paper: PMC13776318
Source: Rummagene, which extracts columns of genes from supplementary tables. Genes are given as human symbols even where the study used another organism, and not in the table's order.

Column: v1.xml-Table_5-Gene
Genes (6): STXBP5, HSD3B2, SLC12A2, ATXN2, ETHE1, CALM1
